Source: Rummagene, which extracts columns of genes from supplementary tables. Genes are given as human symbols even where the study used another organism, and not in the table's order.

Genes (33): HIF1A PIM1 TP53 S100A6 EZH2 MAP3K14 HMOX1 AKT1 JUN HRAS UXT MAPK9 MDM2 NR3C1 CEBPA NEUROG1 IL6 CDKN1A EGFR TNF OSM FOXM1 YAP1 ESRRA ERBB2 AHI1 HSPB2 NUPR1 IL1A MYB RABL6 EIF2AK2 KDM5B
Column: srep30867.nxml--Activated_and_inhibited_molecules_in_Common_Tumor_Cluster
Caption: Upstream regulators that were predicted to be activated or inhibited are listed in **Table 2**  Upstream analysis using Ingenuity Pathway AnalysisUpstream RegulatorSOX11InhibitedActivatedTRIB3CSF2STUB1PGRSLC29A1IgGSTAT5a/bTREM1NRG1RBM5MGEA5PPARGNUPR1WISP2TGM2ARS100A6estrogen receptor

Genes (16): TREM1 AR NRG1 PGR STUB1 SLC29A1 TGM2 CCN5 CSF2 TRIB3 NUPR1 S100A6 OGA PPARG RBM5 SOX11
Column: srep30867.nxml--Unnamed_1

Paper: PMC4974613
